Source: Rummagene, which extracts columns of genes from supplementary tables. Genes are given as human symbols even where the study used another organism, and not in the table's order.

Genes (1256): WASF2, PTPRC, DDX5, CYTH3, CNPY3, GXYLT1, STK10, RRBP1, NRXN1, PREX1, DIP2B, ARHGAP15, IL17RA, TRA2B, NFATC3, ORMDL1, FTL, SP100, EEF1D, NDUFB2, EFHD2, LNPK, STAT6, SGK3, ITPRIPL2, KBTBD2, ABL2, ZNF438, XBP1, DNMT3A, NCK2, CTSZ, ZNF236, GPR183, ATP8A1, INSYN2B, RNF150, P2RX7, AGO3, SLCO2B1, RNASET2, SCN1B, KLHL2, SPTAN1, PDZD8, TBXAS1, ACSL4, LSAMP, MAPK1IP1L, H2AC6, IL15, DYM, UBB, FARS2, MYH9, YBX3, NUCKS1, SUSD6, ATP11C, COX5B, GOLGA4, MBNL1, USP9X, FGGY, SERPINI1, LCP1, USP9Y, D2HGDH, APAF1, GK, FCGR2A, CLEC7A, WASHC3, PAXBP1, SNX29, TMEM273, ZNG1A, FYB1, TAPBP, ATP5F1B, PELI2, SYNE1, IL1B, ACSL1, DDX1, GRK2, SLC1A5, MITF, GPM6A, SNX30, SOCS6, ZBTB7A, TLR2, ZNF24, VTI1A, SEC31A, YWHAH, UIMC1, BLTP2, CCDC92, LCP2, GRN, MYO1F, ARMH4, BRWD1, PRORP, ANKUB1, PUM2, SP110, JDP2, COX7C, KLHL6, GPR65, KIF16B, ATRX, SERPINB6, RICTOR, STMN2, CASP1, SOD1, TRAM1, AHI1, CDKN1A, FLOT1, P4HA1, SYMPK, UBXN7, ALOX5AP, GNAI2, NSUN2, PTGES3, FAM199X, ELOVL5, HIVEP1, FSCN1, PXN, HERC4, ATP5MJ, ARHGDIA, SAMD12, SLC30A7, ZSWIM6, COX6C, HLA-E, EEF1A1, COX7A2, EXOC6B, APOC2, SLC12A7, WAC, BRD10, STK3, RALGAPA1, GNPTAB, CEP350, ARIH2, GNAQ, ACYP2, MAML2, XPO1, HLA-A, TFEB, ODR4, KIZ, IPO8, SIRPA, NFIC, ZNRF2, VKORC1L1, EPSTI1, RTN3, TLN1, SLC6A6, FKBP1A, UBE2W, AEBP2, OXSR1, RBM5, UBE2D3, NCBP3, ABCA1, KAT6A, MGST3, LTC4S, MGAT5, COG5, DENND1A, ILRUN, AP3B1, ITPR2, ZNF800, IFNAR2, VGLL4, HMOX1, GAS7, CORO1A, CKB, ZNF804A, KIAA0232, FTO, SUCLG2, FAM13A, FAM20A, TSC22D2, TMEM161B, SLC11A2, CELF2, RUNX1, ADGRG1, BSCL2, MDH1, PAQR3, NDUFA13, BRD4, PDK4, SPECC1L, MT-ATP6, RTN1, LYN, ZNF277, SERPINB9, WDR33, UBAP1, TLR7, SLC43A2, HSPA5, ASH1L, ADAP2, SOD2, SLC1A2, HNRNPUL1, SURF4, TSC22D1, TPT1, HDAC9, GRID2, LINC02798, ST8SIA4, SLC12A9, HLTF, RAPGEF1, CTIF, MCF2L2, U2SURP, RC3H1, RHEB, RHOH, GAB3, XRN2, FOXN3, TASP1, ARPC5, SLC39A11, RHBDF2, MT-ND1, NUBPL, OSTF1, ANO6, LRRC69, SND1, MPZL1, KDM5D, ALPK1, DTNB, COXFA4, VEZF1, HLA-DRB1, TAB2, PXK, IRF2BP2, STMN1, PIK3R1, DOCK10, ABI1, HSP90AA1, RCHY1, RNF24, CEBPD, NRGN, IWS1, SCIN, DDX42, HNRNPA1, MRC1, AFF1, NFAT5, CD37, KMT2B, ESRRG, SLC4A7, PCLO, MAFB, SH3GL1, SNRK, PIK3C3, MSL3, DNAJC3, LIMK2, CDR2, BCAT1, RAB6A, ATP6V1E1, IKZF2, IER3, PISD, QTMAN, DISC1, RAB11A, SBNO1, P4HB, HACE1, TMEM87A, MAPK1, PLEC, PAG1, ATXN2, B4GALT5, CYBC1, ANK2, MSN, IL1RAP, LAT2, COMMD10, KDM4C, HFM1, TNFRSF1B, G3BP1, PNISR, STK38, NUMB, ZNHIT6, BCL2L1, LRIG2, SNX25, DDX17, NPL, LRRC4C, ZFP36L2, RPL7A, MFF, THOC2, PCNX1, PHF20, SREBF2, ANKRD22, UGCG, PDIA6, TBC1D2B, AIDA, DTNBP1, CREB5, IRF2, HLA-DQA1, ITSN1, TLR4, SRGN, CTSD, PUM3, MARCHF1, SERTAD2, RIN3, SLC1A3, CSF3R, USF2, ERO1A, TCHP, TSC22D3, RFX3, SGK1, TFDP2, UBXN2B, RAP2A, SCFD2, TP53INP1, ITSN2, ATP11B, SH3TC1, FAIM2, NFKB1, CEBPB, ATAD2B, ANXA5, NAV3, BTBD8, ARID1A, RALY, MTHFD2, NOTCH1, SCG5, ITCH, KMT2C, TLR5, SERINC1, CST3, MTCL2, PLXDC2, MT-CO1, CHN2, MYO15B, HSPH1, TRAK1, SRGAP1, DDX10, MKNK1, CHCHD7, THRAP3, LARP4, HNRNPH1, TLR1, RNF149, PHF21A, ERP44, EIF3E, LYPLAL1, PGGT1B, GRAMD1A, MPRIP, TBC1D16, CTNNA1, MLLT6, PCSK5, NIBAN1, DCAF10, WSB1, ADGRE2, STAT5B, CPED1, RTTN, RASA1, LHFPL2, TBC1D8, FCGRT, TLE4, BABAM2, PREP, NEGR1, RGS1, PLB1, GRK3, HMG20A, IPCEF1, HP1BP3, ATP5F1A, SBF2, PRKN, PPP2R2A, PIK3IP1, SFMBT2, STAT1, FNBP1L, BST2, FKBP5, FEZ2, TAOK3, GAB2, FHIT, CAMK2N1, LGALS9, AVL9, GBF1, STXBP1, SLC38A2, SIK3, CHD2, C1QB, TBC1D14, RPL12, SKP1, SS18, NFKBIA, NSD3, MAGT1, UBE3A, SLC2A5, BCO2, UTY, CD151, MAPKAPK2, CD164, RPL18, VPS13B, DENND3, GAA, PARP14, PNPLA6, HCLS1, GLIS3, NDUFC2, ARHGAP4, ANKS1A, RAP1A, ARHGAP12, RPS9, RETREG3, ZNF331, PTAR1, CCND3, DIS3L2, ATP5MC3, CAP1, PCF11, ARID5A, CPSF7, ETV6, PARK7, LAPTM5, ENC1, TCIRG1, ATP1B1, ZC3H6, PGS1, CDK19, SPP1, DNM1, SYT1, MT-CO2, LMO2, CD74, IKZF1, NBEA, MED15, C3AR1, CEP170, GNG10, OLA1, TET2, LDHA, PSD3, PITPNA, PPARD, VSIR, SLC71A1, HRH2, ATP6V1A, ECHDC1, GRIK1, KHDRBS3, SCPEP1, LILRB4, C1QA, SRGAP2C, BACH1, RPS6KA3, MAT2A, INTS10, DLEU7, USP53, SEL1L, LDLRAD4, C1QC, OSTM1, PGGHG, SLC8B1, YME1L1, SNAP23, ZNF700, CLK1, SLA, SLC31A1, PDE4D, DNM2, TM9SF2, CCR1, RFX7, TPI1, CACNB4, SMAD2, DDX46, CALM1, MAN2A1, IFNGR2, NUFIP2, KIF26B, ACSS1, SLC25A32, CD81, TPM1, MT-ND4, SCAMP2, RPL13, HINT1, TUBB2A, DDX21, HPS3, FNIP2, OLR1, VSNL1, FERMT3, JUND, ZNF207, PDE3B, VPS37B, RAB31, PICALM, LGALS8, ASCC3, TJP1, SPTLC2, MCL1, AZIN2, SPATA6, MIF, MT-ND3, COX6B1, EIF4A1, CHST15, PIP4K2A, FBXW7, PSMA3, FER, MIB1, GSAP, MACF1, PLXNB2, SH3BP2, HIPK2, ANKRD13D, ARRDC1, PALD1, MTPN, SLC8A1, NCOA5, PDE4B, SON, IRS2, BEX3, SRSF5, FAM110B, KCTD12, MIDN, SNX27, NOL10, EXOC4, XAF1, CALY, IGF2R, PHACTR2, TNFRSF1A, DNAAF9, FCGBP, ITGB2, MT-CYB, BCLAF1, FRMD4B, ARHGEF12, GCA, SRGAP2, ATP5PF, SLC9A9, PIK3CG, NLGN4Y, ZFP36, RASAL3, DGKZ, TRAPPC12, KDM6A, FAF2, COX4I1, PNPLA8, UBE2Z, FLOT2, CD300A, SPRED1, TMED8, C3, GGA1, CALM2, DENND4B, ASCC2, PABPN1, NCOR2, ANAPC10, ATP5F1C, CADPS2, CDK9, SYNDIG1, KCNIP4, SSH2, FYTTD1, GLG1, FHOD1, TOMM20, HERC3, PHC2, LPP, RASSF2, SAMSN1, SKI, HSPA1A, RUFY3, CD93, RYBP, TCF4, ZNF292, MED13, FBXW11, SLK, PELI1, HIVEP2, ITGAV, ULK2, TOMM7, MB21D2, COX7B, LMAN1, RASA2, RPS2, BAX, C1orf162, RANBP9, TSPAN7, METTL9, SMARCAD1, TMEM33, COX6A1, ACIN1, FLI1, USP15, MAFG, ZC3HAV1, NSF, NFX1, B3GNT5, COPA, ENO2, RGS16, ALCAM, SPARCL1, LYRM4, ATP1A1, IFI16, ARHGAP26, EIF4EBP2, UNC93B1, GNAS, NDUFB8, CHST11, GPSM3, PDK1, ATP8B4, ENO4, ARHGAP6, VPS13C, ELL2, SELENOO, SNX4, TMEM119, PCDH9, DSTN, MBP, UST, PLSCR1, C9orf72, CSNK1A1, PTPN6, HIVEP3, FAM107B, SYT11, KANSL1, DICER1, STAMBPL1, RBM14, HLA-DPB1, RRP1B, UPF2, APOE, MT3, SUPT3H, NPIPB5, MDM4, RPL37A, RHBDD1, ATP5IF1, RAB27A, TMEM163, CARS2, CPVL, ELOB, PCED1B, RNF213, PPP6R2, HSPD1, SETD5, MAP1B, TTC8, COLGALT1, TNFAIP2, ATP5F1E, PTPRJ, ATP11A, TANK, ARHGEF1, PRKX, NIN, ST6GAL1, CTSH, HCK, PTPN2, SLC25A37, UBE2F, FBXO7, PPP1R18, ANKRD17, FUT8, DSE, TMCC1, SPECC1, ETS2, ATF4, ECPAS, MT-ND2, STRBP, LMO4, RPS27, PTP4A2, OSBPL3, SOCS3, SBNO2, CDYL, UBE2G2, FMNL1, GPBP1L1, STAT3, YTHDF3, MIS18BP1, CCNH, DOCK11, HS3ST4, HIPK3, LENG8, PSIP1, STAB1, CHORDC1, ATP5MG, HSPA1B, ARHGEF40, IFI44L, RPS6KA5, STOM, SDCCAG8, ATF6, LY96, CTTNBP2, TGFB1, HK1, DIAPH2, ST6GALNAC3, DSCAM, ARHGDIB, NDUFS5, NCF4, A2M, RPL38, TMC6, CCT6A, CALR, NCKAP5, PPP2R5E, TNFRSF10D, LARP4B, CCDC200, TUT7, CPE, PRKAR1A, GON4L, AFTPH, GAPDH, BROX, PIM1, YWHAB, BAZ1A, OSBPL9, ZNF846, NAV2, PDXK, TRABD, PDE8A, MED12L, FCGR1A, EIF4G3, RALGPS2, CCK, PRKD3, E2F3, KLF12, ARHGAP9, UBL5, SIPA1L1, CYBA, ARK2N, MBNL2, FAM135A, VDAC1, CXCL16, CCDC88B, SPRED2, CASP4, TMEM117, EIF2AK4, RNF217, NAPG, MGLL, CAB39, MS4A4E, FAM177B, CHCHD2, OPRM1, AUP1, CACNA1D, ACTB, SEPTIN6, PDIA3, ZFX, TYMP, SNAP25, CSF1R, BHLHE41, MAPT, SIPA1L2, TMTC2, PEBP1, IL13RA1, LRRC8D, AMOT, MKLN1, CPEB4, NFATC2, SORL1, CARMIL1, AXL, RBM47, TRIM38, RPS6KA2, NEMF, CHN1, SSBP4, SHOC1, BNIP2, CRLS1, GNS, ABR, MGAT1, ARIH1, WNK1, PHIP, PRDX1, TFB1M, GOSR2, VAPA, RBMS1, MICOS10, HPS1, DDX24, FNDC3B, ANKIB1, MPPE1, ACADVL, GPRIN3, LRMDA, COP1, MRTFA, ARHGAP31, TGFBR1, GOLPH3, MS4A14, HLA-B, RPS16, LAIR1, KLF6, GMDS, ADAMTSL2, PTK2, FAM120A, ZMIZ1, ARHGAP27, PACS1, HLA-DRA, TFEC, CEMIP2, SLMAP, TPP1, EEPD1, UCHL1, KMT2E, TFRC, CCNL1, TNFSF13, UBE2E2, SLC16A3, R3HCC1L, CAMKMT, FAM114A1, SETX, MANBA, GAREM1, RYR1, NECTIN3, GRIA2, SEC62, MMRN1, FGD4, PPP1R12A, UNC5C, RGL1, DPYD, IRAK3, BCL2, MLXIPL, RDX, PURA, RASGEF1B, CMSS1, SNCA, MTHFD1L, LAP3, SYNGR2, ELMO1, MT-CO3, CTDSP1, MARCHF7, CUL1, PTPRA, TBL1XR1, PSMD14, HNRNPF, PIK3R5, CHCHD3, TM9SF3, CD14, WDR82, CHKB, FCGR3A, RASGEF1C, ANKRD12, USP10, SLC7A5, CHSY1, ADAM28, SLC11A1, NABP1, TAF3, UQCR10, CERS5, CD84, TYROBP, GSPT1, PPIA, TSC22D4, SNRNP70, TRMT1, CDK6, ELF2, PPP3R1, LYL1, HBS1L, JAZF1, ASXL2, STARD7, UBN2, FMN1, CLASRP, SERPINB1, GAS6, RUBCNL, DNAJC13, MS4A7, CSK, HNRNPK, VSIG4, AGFG1, MSL2, BAZ1B, BCL6, HSPA6, FAM78A, QKI, WWC2, RASGRP3, SOAT1, EML4, CYRIA, HDAC4, FILIP1L, CDK8, EIF3H, MAPK10, CALM3, PPP6R3, RAPGEF2, BEX1, CDC42, INPP5D, SSH1, WNT5A, PYGL, PTPN1, RPL10, SRP14, RPSA, TBC1D5, SIPA1, RPS19, EPS8, SEC24D, SLC20A1, AKAP13, OXR1, APOC1, HAMP, MEF2A, RAB10, PLCXD3, DTNA, CAPZA2, NAA15, PTPN14, PRKACB, ACACA, CLU, SORT1, HNRNPU, NUDT3, TMA7, NAB1, IL1RAPL1, ZNF710, KIF13B, PTPRE, SIRAL2, DARS1, DEF6, FCER1G, JAK3, HLA-DQB1, INTS6, PRRC2A, SPON1, CTDSP2, MYO7A, TMC8, DPYSL2, PFN1, MIER1, OSBPL1A, RASSF8, ERC2, C2CD5, LAMP1, SH3RF3, FGF20, CDKAL1, FBXO34, IARS1, PTEN, ATP5MK, POU2F2, SSR1, RALGAPA2, SLC38A10, DYNLL1, CELF1, GSN, IL18, GRB2, ARHGAP45, UVSSA, EIF2S3, RPLP0, STRN, FAM20C, VDAC3, IDS, KYNU, MLXIP, PIK3AP1, RPL28, SKAP2, KBTBD12, CANX, LY86, EHD4, UBE2O, PRRC2C, ID2, ZBTB1, KDM2A, MR1, IL4R, ADORA3, ZFP36L1, CHD7, FAR2, RUNX2, TNFRSF10B, GALNT7, TREM2, IER2, TASOR2, ATP2B4, ZMYM4, TMEM165, LPAR1, MT-ND5, SCO2, HSP90B1, BIN1, HSPA8, SPEN, RLF, DRAM2, AMPD2, KIF20B, SAP25, NUP210, PRDM2, NEFL, WDR6, RBBP6, BBX, TMEM176B, YY1, PACSIN2, RBL2, ZNF83, NAP1L1, EDEM1, FAM50A, ST18, WDFY3, GNB2, KCNMA1, RERE, XRCC5, DDX3X, SPI1, HUWE1, PRIM2, SNRPN, MAN1A1, TCF12, KCNQ3, WIPF1, TNFSF13B, SPATA13, GPATCH8, SLTM, KIFAP3, SLC25A3, ATXN1, ZFAND3, MTF2, GAPVD1, EPB41L3, CTSC, SH3PXD2B, SELENOT
Column: NIHMS2069122-supplement-9.xlsx-TableS7F-Significant_DE_features_between_ALS-TE_and_control_microglia

Genes (166): PLXNB2, SLC8A1, KCNQ3, APOE, TBL1XR1, HLA-DRB1, CYBA, HLA-A, IRS2, STAB1, SPRED1, MT-CO3, VSIG4, TSC22D2, SSH1, SURF4, JUND, ELMO1, HLA-DRA, LAT2, PCLO, PDK4, BST2, ARHGAP4, LTC4S, CEBPB, HS3ST4, SYNDIG1, PLEC, SRGAP2, C1QB, CELF1, CTSZ, UNC93B1, PTPN6, SNRNP70, TMEM33, ACADVL, CTSD, PDE3B, TRABD, AMPD2, CD74, CORO1A, RAP1A, MLXIP, ADGRG1, HSPA1A, CDK9, PFN1, MT-CYB, TSC22D4, PTPRJ, CD93, C1QC, MT-ATP6, UBE2E2, RFX3, MAN2A1, PTEN, PLXDC2, GPSM3, CSF1R, HLA-E, DRAM2, CPED1, TRMT1, CD81, CNPY3, TMEM119, MDM4, MAP1B, LAMP1, HSPA1B, PIM1, SMAD2, PIK3R1, RPS19, LGALS9, AKAP13, FERMT3, SIPA1, DSE, ARHGAP45, TPP1, RNF213, MT-ND3, GLIS3, PICALM, AFTPH, GOLPH3, HLA-B, SPTAN1, ZSWIM6, C3AR1, MS4A14, CAP1, SIPA1L1, RBM14, ADORA3, FCGBP, IRF2BP2, KIF16B, CYRIA, DOCK10, TBXAS1, SCAMP2, AXL, SLC9A9, LAIR1, WDR6, VSIR, SRGAP1, ATF4, KCTD12, RANBP9, GRN, SYNGR2, KANSL1, LYL1, C1QA, MT-CO2, LINC02798, TYROBP, SAP25, ADAMTSL2, FCGRT, SNCA, CD14, MS4A7, PGGHG, KYNU, APOC1, EPS8, TREM2, ETS2, CPSF7, ABR, TCF12, ANKRD22, PLB1, ILRUN, DNAJC3, GAA, SKAP2, FCGR1A, LENG8, FOXN3, NUCKS1, ARRDC1, FGD4, IER3, CXCL16, MT-ND4, OSBPL3, NCKAP5, IER2, NSF, NFATC3, IL13RA1, LAPTM5, RAP2A, MLXIPL, DDX24, NFKBIA, SSR1
Column: NIHMS2069122-supplement-9.xlsx-TableS7H-Common_significant_DE_features_across_all_subtypes_vs_control_astrocytes

Paper: PMC12011103 (part 6 of 6)
